Paper: PMC10648575
Source: Rummagene, which extracts columns of genes from supplementary tables. Genes are given as human symbols even where the study used another organism, and not in the table's order.

Column: crc-23-0140-s19.xlsx-Supplemental_Table2_MMR_BER-Supplemental_Table_2_Gene_Names_and_HGNC_Symbols_for_Mismatch_and_Base_Excision_Repair_Genes_Used_in_Germline_Analysis; crc-23-0140-s19.xlsx-Supplemental_Table2_MMR_BER-Unnamed_1
Caption: genes in the cohort and genes known to be recurrently mutated in Hodgkin lymphoma (**Supplementary Table S1**)  Supplemental Tables 1-14  Click here for additional data file
Genes (36): CCNH, CETN2, ERCC1, ERCC2, ERCC3, ERCC4, EXO1, LIG1, LIG3, MLH1, MLH3, MPG, MSH2, MSH3, MSH4, MSH5, MSH6, MUS81, NEIL1, NEIL2, NTHL1, NUDT1, OGG1, PARP4, PCNA, PMS1, PMS2, POLE, RAD50, RAD51, SMUG1, UNG, XRCC1, XRCC3, XRCC4, XRCC5

Column: crc-23-0140-s19.xlsx-Supplemental_Table3_PFS-Unnamed_2
Caption: genes in the cohort and genes known to be recurrently mutated in Hodgkin lymphoma (**Supplementary Table S1**)  Supplemental Tables 1-14  Click here for additional data file
Genes (62): ACTB, ADAMTS12, ALDH1L2, ATG5, ATG9B, ATXN2L, B2M, BCL7A, BTG1, CAMSAP1, CDH5, CFAP65, EGR1, EPPK1, ERICH3, FAM171A1, FMN2, GRIN2D, HLA-C, HMCN2, IL4R, ITGA1, ITGA7, ITGAX, ITGB2, ITGB4, ITGB8, LAMA1, LIMD2, LMTK3, NEB, NPAP1, PCDH7, PML, PRTG, PTGER1, PTGER3, PTGER4, PTGFRN, QRICH2, RYR1, SACK1H, SALL3, SIPA1L3, SOCS1, STAT6, TET3, TG, TGFB1I1, TGFBI, TGFBR2, TGM5, TNFAIP3, TP53, TP53TG5, TRIL, TRPS1, UBE2A, VPS13D, XPO1, ZFHX4, ZNF608

Column: crc-23-0140-s19.xlsx-Supplemental_Table4_AID_Genes-Supplemental_Table_4_Gene_Names_and_HGNC_Symbols_for_AID_Activation_Incuded_Cytidine_Deaminase_Targets_Included_in_Pathway_Analysis
Caption: genes in the cohort and genes known to be recurrently mutated in Hodgkin lymphoma (**Supplementary Table S1**)  Supplemental Tables 1-14  Click here for additional data file
Genes (164): AFF3, AGAP1, AGO1, AGO3, AICDA, ALOX15B, ANKDD1A, ARID5B, B2M, B4GALT1, BACH2, BCL11A, BCL2, BCL6, BCL7A, BLK, BTG1, BTG2, C10orf67, CASP3, CBLN1, CCDC117, CCDC15, CCN2, CD74, CD83, CDKL5, CEP57, CIITA, CLCNKB, CLN6, CNGB1, COL21A1, COX7A2L, CSMD3, CT83, CXCR4, DAPK1, DDX28, DMD, DNMT1, DOK3, DTX1, DUSP2, DUSP9, EBF1, EDEM1, EVI2A, FAM53B, FAM53C, FAM76B, FAT4, FIGLA, FOXO1, FSIP2, GALE, GFOD1, GHR, H1-2, H1-3, H1-4, H1-5, H2AC16, H2AC17, H2AC6, H2BC5, H3C7, H4C11, H4C13, HERPUD1, HIKESHI, HINT2, HLA-DRB1, IL4R, IRAK1BP1, IRF4, ITGAE, KCNB2, KCNK18, KIF9, KLHL18, KLHL6, LAG3, LCT, LEF1, LHX6, LTB, LURAP1L, MATCAP1, MITF, MTCP1, MYC, MYCT1, MYH10, NDST3, NEURL1B, NRN1L, NSUN6, NTS, PALM2AKAP2, PARL, PAX5, PFDN4, PICALM, PIM1, PKMYT1, PLS3, POFUT3, PPFIA1, RAB18, RASSF6, REG1B, REL, RGS3, RHOH, RPL17, RPL23A, RPS19, RRP12, S1PR2, SEMA4B, SGK1, SHCBP1, SI, SIAH2, SLC17A1, SLC35F3, SLC36A1, SLC66A1, SLC6A14, SOCS1, SOX4, SP110, SPOPL, STXBP4, SYNPR, TACC2, TCFL5, TCL1A, TDP1, TFPI2, TMEM11, TMEM164, TMEM25, TMEM69, TMSB4X, TNFRSF14, TP53, TP53BP1, TPO, TRIM41, TTC22, UBE2J1, UBE2V2, UBXN11, UNK, VEPH1, VPS45, ZFP36L1, ZNF140, ZNF395, ZNF605, ZNF700, ZNF763

Column: crc-23-0140-s19.xlsx-Supplemental_Table4_AID_Genes-Unnamed_1
Caption: genes in the cohort and genes known to be recurrently mutated in Hodgkin lymphoma (**Supplementary Table S1**)  Supplemental Tables 1-14  Click here for additional data file
Genes (167): AFF3, AGAP1, AGO1, AGO3, AICDA, ALOX15B, ANKDD1A, ARID5B, B2M, B4GALT1, BACH2, BCL11A, BCL2, BCL6, BCL7A, BLK, BTG1, BTG2, C10orf67, CASP3, CBLN1, CCDC117, CCDC15, CCN2, CD74, CD83, CDKL5, CEP57, CIITA, CLCNKB, CLN6, CNGB1, COL21A1, COX7A2L, CSMD3, CT83, CXCR4, DAPK1, DDX28, DMD, DNMT1, DOK3, DTX1, DUSP2, DUSP9, EBF1, EDEM1, EVI2A, FAM53B, FAM53C, FAM76B, FAT4, FIGLA, FOXO1, FSIP2, GALE, GFOD1, GHR, H1-2, H1-3, H1-4, H1-5, H2AC16, H2AC17, H2AC6, H2BC4, H2BC5, H3C7, H4C11, H4C13, HERPUD1, HIKESHI, HINT2, HLA-DRB1, IL4R, IRAK1BP1, IRF4, ITGAE, KCNB2, KCNK18, KIF9, KLHL18, KLHL6, LAG3, LCT, LEF1, LHX6, LTB, LURAP1L, MATCAP1, MITF, MTCP1, MYC, MYCT1, MYH10, NDST3, NEURL1B, NRN1L, NSUN6, NTS, PALM2AKAP2, PARL, PAX5, PFDN4, PICALM, PIM1, PKMYT1, PLS3, POFUT3, PPFIA1, PRKN, RAB18, RASSF6, REG1B, REL, RGS3, RHOH, RPL17, RPL23A, RPS19, RRP12, S1PR2, SEMA4B, SGK1, SHCBP1, SI, SIAH2, SLC17A1, SLC35F3, SLC36A1, SLC66A1, SLC6A14, SOCS1, SOX4, SP110, SPOPL, STXBP4, SYNPR, TACC2, TCFL5, TCL1A, TDP1, TFPI2, TMEM11, TMEM164, TMEM25, TMEM69, TMSB4X, TNFRSF14, TP53, TP53BP1, TPO, TRIM41, TRIQK, TTC22, UBE2J1, UBE2V2, UBXN11, UNK, VEPH1, VPS45, ZFP36L1, ZNF140, ZNF395, ZNF605, ZNF700, ZNF763

Column: crc-23-0140-s19.xlsx-Supplemental_Table1_Halo_Genes-Supplemental_Table_5_Gene_Names_and_HGNC_Symbols_for_Genes_Included_on_HaloPlex_Panel; crc-23-0140-s19.xlsx-Supplemental_Table1_Halo_Genes-Unnamed_1
Caption: genes in the cohort and genes known to be recurrently mutated in Hodgkin lymphoma (**Supplementary Table S1**)  Supplemental Tables 1-14  Click here for additional data file
Genes (30): ACTB, ADAMTS12, B2M, BCL7A, BTG1, CELSR1, DNAH11, EEF1A1, EGR1, FMN2, GNA13, H1-1, H1-2, H1-3, H1-4, H1-5, IGLL5, ITPKB, LRRN3, PCDH7, PCDHB6, QRICH2, SACK1H, SOCS1, STAT6, TNFAIP3, TP53, UBE2A, XPO1, ZNF608

Column: crc-23-0140-s19.xlsx-Supplemental_Table8_CoOcc-gene1; crc-23-0140-s19.xlsx-Supplemental_Table8_CoOcc-gene2
Caption: genes in the cohort and genes known to be recurrently mutated in Hodgkin lymphoma (**Supplementary Table S1**)  Supplemental Tables 1-14  Click here for additional data file
Genes (27): ACTB, AXDND1, B2M, BCL7A, BTG1, CD83, CDH5, EGR1, GNA13, HLA-C, IGLL5, IL4R, ITPKB, LIMD2, OR13C2, P2RY8, PCDH7, RDH12, SCN9A, SMAD3, SOCS1, STAT6, STRAP, TNFAIP3, TP53, UBE2A, XPO1

Column: crc-23-0140-s19.xlsx-Supplemental_Table9_AID_exp_obs-Gene
Caption: genes in the cohort and genes known to be recurrently mutated in Hodgkin lymphoma (**Supplementary Table S1**)  Supplemental Tables 1-14  Click here for additional data file
Genes (5): ARID5B, H1-5, IGLL5, SOCS1, ZFP36L1

Column: crc-23-0140-s19.xlsx-Supplemental_Table11_snDEG-Unnamed_0
Caption: genes in the cohort and genes known to be recurrently mutated in Hodgkin lymphoma (**Supplementary Table S1**)  Supplemental Tables 1-14  Click here for additional data file
Genes (1110): ABCC1, ABCG1, ABI1, ABLIM1, ABT1, ACAP1, ACSL1, ACSM3, ACTB, ACTG1, ADAM28, ADAR, ADGRE5, ADK, AFF3, AGO2, AHR, AIP, AK2, AKNA, AKT3, ALCAM, ALOX5AP, ALPL, AMZ2, ANAPC11, ANAPC16, ANK3, ANKH, ANKRD10, ANKRD11, ANKRD12, ANKRD33B, ANKRD44, ANP32A, ANP32E, ANTXR2, ANXA11, AP1G1, APP, ARB2A, ARF1, ARFGEF1, ARHGAP15, ARHGAP26, ARHGDIA, ARHGDIB, ARHGEF3, ARID1B, ARID2, ARID5A, ARID5B, ARIH1, ARL15, ARL4C, ARL6IP1, ARL6IP5, ARMH3, ARPC3, ARPC5, ARPC5L, ASAP1, ASCC3, ASH1L, ASXL1, ATF2, ATF3, ATF6, ATF7IP, ATF7IP2, ATG7, ATM, ATOSA, ATP11B, ATP1B1, ATP2B1, ATP5F1B, ATP5F1D, ATP5F1E, ATP5IF1, ATP5MC1, ATP6V0B, ATP6V0E1, ATP6V1A, ATP6V1F, ATP6V1G1, ATP8A1, ATP9B, ATXN1, AUP1, AUTS2, B2M, B3GLCT, B4GALT3, BACH1, BANK1, BASP1, BAX, BBC3, BCAS4, BCL11A, BCL2, BCL2A1, BCL2L11, BCL3, BFSP2, BHLHE40, BICDL1, BIRC3, BLK, BLTP1, BMP2K, BNIP3L, BORCS5, BRAF, BRD2, BRD4, BRK1, BTAF1, BTBD9, BTG1, BTG2, BTNL9, C12orf75, C19orf53, C1QBP, C1orf162, C9orf72, C9orf78, CALM1, CAMK1D, CAMK4, CAMKMT, CAMLG, CAPG, CAPN7, CARMIL1, CCDC200, CCDC91, CCND1, CCND3, CCNH, CCNI, CCNY, CCR7, CCSER1, CCSER2, CD19, CD1C, CD22, CD24, CD27, CD37, CD70, CD74, CD79A, CD79B, CD82, CD83, CD86, CD99, CDC42EP3, CDC73, CDK13, CDK14, CDK17, CDK19, CDKAL1, CDKN1A, CELF2, CENPC, CEP128, CEP350, CEP85L, CERS6, CFAP20, CFL1, CHCHD10, CHD1, CHD2, CHD7, CHLSN, CHMP4B, CHMP7, CHORDC1, CIAO2B, CIITA, CIRBP, CKAP4, CLASP1, CLASP2, CLK1, CMSS1, CNN2, CNOT2, CNOT6L, CNPY3, CNST, COL9A3, COMMD10, COMMD2, COP1, CORO1A, CORO1B, COX11, COX4I1, COX8A, COXFA4, CPSF6, CR1, CR2, CREBBP, CREBRF, CREM, CRIP1, CROCC, CRY1, CSGALNACT2, CSNK1G3, CSNK2B, CSRNP1, CTSH, CTSS, CUL3, CXCR4, CXCR5, CXXC5, CYB5R2, CYBA, CYRIB, CYTH1, DAD1, DAZAP2, DBF4, DCUN1D1, DCXR, DDIT4, DDOST, DDT, DDX43, DDX5, DENND1A, DENND1B, DENND3, DERL1, DGLUCY, DIAPH2, DIP2B, DLG1, DNAJB1, DNAJB6, DNAJC1, DNAJC4, DNASE2, DNPH1, DOCK10, DOCK2, DOCK4, DOCK8, DOCK9, DPYD, DRAM1, DTNBP1, DUSP1, DUSP2, DUT, DYNLT1, DYRK1A, EAF2, EBF1, EDF1, EEA1, EHBP1, EIF1, EIF1AY, EIF2AK3, EIF2AK4, EIF4G3, EIF5A, ELK3, ELL2, ELMO1, ELOB, ELOF1, ELOVL5, EMB, EMC6, EMC7, ENO1, ENTPD1, EOLA1, EPB41, EPC2, EPS15, ERBIN, ERC1, ERGIC3, ERH, ERP29, ESR2, ESYT2, ETV6, EXOC2, EXOC4, EXOC6, EXOC6B, FABP5, FAM169A, FAM174C, FAM177B, FARS2, FBXL17, FBXL20, FBXW11, FCER2, FCGR2B, FCHSD2, FCMR, FCRL1, FCRL2, FCRL3, FCRL5, FCRLA, FER, FGGY, FHIT, FILIP1L, FKBP5, FKBP8, FLI1, FMNL1, FNDC3A, FOXK1, FOXN2, FOXN3, FOXP1, FRYL, FYN, FYTTD1, GABARAPL1, GADD45B, GALNT10, GAPVD1, GAREM1, GATAD2B, GCC2, GET3, GGA2, GIGYF2, GMFG, GNG11, GNG2, GOLGB1, GPATCH8, GPBP1L1, GPHN, GPR183, GPRIN3, GPX4, GRAMD1C, GRB2, GRK3, GRK5, GSN, GSPT1, GSTP1, GTF3A, GYPC, H1-2, H1-4, H2AC19, H2AZ1, H3-3A, H3-3B, H4C3, HCST, HERC1, HERPUD1, HES1, HIPK2, HLA-A, HLA-B, HMGB1, HMGB2, HMGN1, HMGN2, HMGN4, HMOX1, HNRNPA0, HNRNPDL, HNRNPK, HNRNPLL, HS3ST3B1, HSP90AA1, HSP90B1, HSPA12A, HSPA1A, HSPA1B, HSPA5, HSPB1, HSPD1, HSPH1, HVCN1, ICAM1, ICOS, ID3, IER2, IER5, IFI44L, IFITM2, IFNGR2, IFRD1, IFT57, IGF1R, IL10RA, IL13RA1, IL15, IL16, IL2RA, IL6, ILRUN, IMMP2L, IMP3, INO80E, INPP5A, INPP5F, INSR, IPMK, IQGAP2, IRF2BP2, IRF7, ISCA1, ISCU, ISG20, ITCH, ITFG1, ITGA4, ITGAL, ITGAV, ITGB1, ITGB2, ITM2B, ITM2C, ITPR1, ITPR2, ITSN2, JAM3, JARID2, JAZF1, JCHAIN, JPT1, JUN, JUNB, KANSL1, KAT6A, KAT6B, KCMF1, KCNH4, KDM2B, KDM4C, KDM5A, KDM6A, KDM6B, KLF10, KLF11, KLF12, KLF3, KLF4, KLF7, KLHL2, KLHL29, KLHL5, KLK1, KMT2C, KPNA2, KPNB1, KYNU, L3MBTL4, LAGE3, LAMP1, LAMTOR1, LAMTOR5, LANCL2, LAPTM4A, LARGE1, LAT2, LDAF1, LEPROTL1, LITAF, LMNA, LPIN1, LPP, LPXN, LRCH3, LRIG1, LRRFIP1, LSP1, LST1, LY9, LYN, LYPLAL1, LYSMD2, MACF1, MACO1, MACROD2, MAF1, MAGEF1, MAGT1, MAK, MALT1, MAML2, MAN1A1, MAN2A1, MAP1LC3A, MAP1LC3B, MAP3K2, MAP3K4, MAP3K5, MAP3K7CL, MAP4K3, MAPK1, MAPK8, MAPK8IP3, MAPKAP1, MARCHF1, MARCHF3, MARCHF6, MARCHF7, MARCKS, MARCKSL1, MAX, MBD5, MBNL1, MCM5, MCTP1, MDFIC, MED13L, MED27, MEF2A, MEF2C, MFSD6, MGAT5, MGMT, MICU2, MID1IP1, MIDN, MIS18BP1, MKNK2, MLF1, MLF2, MPEG1, MPP7, MPRIP, MRPL33, MRPL34, MRPL41, MRPL54, MRPS26, MRPS7, MRTFA, MS4A1, MSL2, MT-CO3, MT2A, MTMR14, MTMR6, MTPN, MTREX, MTSS1, MYADM, MYCBP2, MYL12B, MYL6, MYO1G, MYT1, MZB1, N4BP2, N4BP2L2, NAA50, NARF, NASP, NBAS, NBPF14, NCF1, NCOA2, NCOA7, NDUFA1, NDUFA2, NDUFA6, NDUFAB1, NDUFAF8, NDUFB10, NDUFB11, NDUFB2, NDUFB7, NEDD8, NEDD9, NEK6, NEK7, NF1, NFATC1, NFKB1, NFKBIA, NFKBIE, NFKBIZ, NHERF1, NIBAN1, NIBAN3, NKTR, NOP53, NOTCH2, NR3C1, NR3C2, NR4A2, NR4A3, NRROS, NSF, NSFL1C, NSMCE2, NT5C, NT5E, NUAK2, NUCLEOLIN, NUP153, NUP88, NUP98, NXT1, ODF2L, OGFR, OGT, OSBPL8, OSTF1, P2RY10, P2RY8, P4HB, PAFAH1B1, PAG1, PAK1, PAK2, PAM, PAN3, PARP14, PARP15, PARP8, PATJ, PAX5, PBX3, PBX4, PCBP2, PCBP3, PCM1, PCNX1, PDE4B, PDE4D, PDE7A, PDIA3, PDPK1, PEA15, PEBP1, PELI2, PFDN2, PFN1, PGAM1, PGAP1, PGK1, PHACTR1, PHACTR2, PHB1, PHF21A, PHPT1, PIAS1, PIK3AP1, PIK3IP1, PIM1, PIM2, PIM3, PIP4K2A, PKM, PKN2, PLAC8, PLCG2, PLEK, PLEKHG1, PLEKHG7, PLPP3, PMAIP1, PNPLA2, POLE4, POLR2E, POMC, POU2F1, PPDPF, PPFIBP2, PPIA, PPIB, PPIF, PPIL3, PPM1K, PPP1CA, PPP1CB, PPP1CC, PPP1R12B, PPP1R14B, PPP1R15A, PPP1R15B, PPP1R16B, PPP1R2, PPP1R9B, PPP2R5C, PPP3CA, PPP3CC, PPP4C, PPP4R1, PPP6R3, PQBP1, PRDX1, PRDX5, PRELID3B, PRKACB, PRKAR1A, PRKCB, PRKCE, PRKN, PRKX, PRNP, PRP4K, PRPS1, PRR7, PSMB1, PSMB3, PSMB6, PSMB9, PSME1, PTBP2, PTEN, PTGER4, PTK2, PTK2B, PTMA, PTP4A1, PTPN1, PTPN13, PTPRG, PTPRK, PUM1, PUM2, QKI, QSOX2, R3HDM2, R3HDM4, RAB11B, RAB31, RAB3GAP1, RABGAP1L, RAC1, RAC2, RAD23A, RAD51B, RALGAPA1, RALGPS2, RANBP2, RAP1A, RAP1B, RARA, RASGEF1B, RASGRF1, RASGRP1, RASSF5, RASSF6, RB1, RBM17, RBM3, RBM38, RERE, REST, RFX3, RGCC, RGS1, RGS16, RGS2, RHBDD1, RHEB, RHEX, RHOB, RHOG, RHOH, RICTOR, RIPOR2, RLF, RNASEH2C, RNASEK, RNASET2, RNF125, RNF130, RNF19A, RNF38, RNF7, RNGTT, RORA, RPA1, RPGR, RPL10, RPL21, RPL36AL, RPL38, RPLP1, RPS12, RPS24, RPS27A, RPS4Y1, RPS6KA5, RPS6KC1, RSL1D1, RTRAF, RUBCNL, RUNX1, S100A10, S100A4, S100A6, SAMD12, SAMD4A, SAT1, SCAF8, SCAND1, SCFD2, SCIMP, SCLT1, SCML1, SCML4, SCP2, SCPEP1, SDHC, SEC11C, SEC14L1, SEC22B, SEC24B, SEC61B, SECISBP2, SEL1L3, SELENOM, SELENOT, SEMA7A, SENP6, SEPTIN6, SEPTIN9, SERF2, SERPINB9, SESN1, SESTD1, SET, SETBP1, SETD2, SETX, SF3A1, SF3B6, SFMBT2, SGSM1, SGTA, SH3BGRL, SH3BP5, SH3KBP1, SHMT2, SIGLEC10, SIK1, SIK3, SIPA1L1, SIVA1, SKAP1, SLC12A6, SLC25A6, SLC2A3, SLC39A8, SLC3A2, SLC49A4, SLC4A7, SLC7A1, SLC9A9, SMARCA2, SMARCB1, SMC5, SMCHD1, SMG6, SMIM14, SND1, SNF8, SNN, SNRK, SNRPB2, SNRPD1, SNU13, SNX11, SNX29, SNX3, SNX8, SNX9, SOCS1, SOCS3, SPART, SPCS1, SPINT2, SPOCK2, SPTAN1, SPTBN1, SQSTM1, SREBF2, SRGAP2, SRGAP2B, SRGN, SRP14, SRPK2, SRSF11, SRSF2, SRSF3, SRSF4, SRSF7, SRSF8, SSBP2, SSBP4, SSH2, SSPN, ST14, ST3GAL5, ST6GAL1, ST6GALNAC3, STAG1, STAG2, STAG3, STAP1, STARD7, STAT3, STAT4, STIM1, STIM2, STK38, STK38L, STRBP, STT3B, STUB1, STX7, SUMO1, SUMO2, SUMO3, SYAP1, SYK, SYNE2, SYNGR2, SYT1, TAB2, TAF4B, TAGAP, TAGLN2, TAP1, TARS3, TASOR2, TBC1D15, TBC1D16, TBC1D22A, TBC1D5, TBC1D8, TBC1D9, TBL1XR1, TBXAS1, TCAF2, TCEA1, TCF12, TCF4, TENT5C, TEX14, TEX9, TGIF1, THADA, THAP7, THRAP3, TLE5, TM9SF2, TM9SF3, TMED2, TMED9, TMEM117, TMEM123, TMEM131, TMEM131L, TMEM134, TMEM163, TMEM65, TMEM70, TMSB4X, TMUB1, TNFAIP3, TNFRSF13B, TNFRSF21, TNFSF9, TNIK, TNKS, TNRC6A, TNS3, TOB1, TOMM22, TOP1MT, TOR3A, TOX, TP53INP1, TPD52, TPI1, TPM4, TRA2A, TRABD, TRAF1, TRAF3, TRAF4, TRAPPC1, TRIM38, TRIO, TRMT112, TRPS1, TSHZ2, TSPAN13, TSPAN14, TSPAN3, TSPO, TSPYL2, TTC7A, TUBA1A, TUBA4A, TWF2, TXNDC17, TXNIP, TYMP, UBALD2, UBB, UBC, UBE2D3, UBE2E1, UBE2E2, UBL3, UBQLN1, UBR2, UBR5, UBXN1, UCP2, UGCG, UHRF2, ULK4, UQCR10, UQCRH, USP12, USP15, USP24, USP25, USP3, USP34, USP47, USP53, USP6NL, USP9Y, UST, UVRAG, VAV3, VEZT, VHL, VOPP1, VPS13B, VPS13D, VSIR, VTI1A, VWA8, WAC, WARS2, WASHC4, WDFY2, WDFY4, WDPCP, WDR70, WDR74, WWOX, XPO4, XRCC6, XRN1, YPEL5, YTHDC1, YWHAB, ZBP1, ZBTB20, ZBTB32, ZC3H12A, ZC3H12D, ZCCHC7, ZDHHC14, ZDHHC20, ZEB1, ZEB2, ZFAND3, ZFAND6, ZFP36, ZFP36L1, ZFP36L2, ZHX2, ZMYM2, ZMYND8, ZNF106, ZNF277, ZNF296, ZNF335, ZNF33A, ZNF428, ZNF609, ZNF706, ZNF804A, ZNRF2, ZSWIM6

Column: crc-23-0140-s19.xlsx-Supplemental_Table12_SMGs-Gene
Caption: genes in the cohort and genes known to be recurrently mutated in Hodgkin lymphoma (**Supplementary Table S1**)  Supplemental Tables 1-14  Click here for additional data file
Genes (37): ACTB, AXDND1, B2M, BCL7A, BTG1, CD83, CDH5, CELSR1, EGR1, FBLN1, GNA13, H1-5, HLA-C, IGLL5, IL4R, ITPKB, LIMD2, MFHAS1, OR13C2, P2RY8, PCDH7, QRICH2, RDH12, SBK1, SCN9A, SEL1L3, SMAD3, SOCS1, STAT6, STRAP, TNFAIP3, TP53, TRHR, UBE2A, WDFY3, XPO1, ZNF217

Column: crc-23-0140-s19.xlsx-Supplemental_Table13_Germline-SYMBOL
Caption: genes in the cohort and genes known to be recurrently mutated in Hodgkin lymphoma (**Supplementary Table S1**)  Supplemental Tables 1-14  Click here for additional data file
Genes (14): LIG3, MLH1, MLH3, MSH2, MSH4, MSH6, NEIL1, NEIL2, NTHL1, PARP4, PMS2, POLE, XRCC1, XRCC3
